Paper: PMC12854371
Gene lists read by software from the paper's tables and supplementary files (Rummagene). Names were converted to human gene symbols, whatever the organism studied; row order is not kept.

Column: KVIR_17_2620271.nxml-Table_1-Gene_Name
Genes (20): DDX60, CCL5, HSPB9, TKT, PLA2G6, AGPAT2, CSF3, PTDSS1, TALDO1, ACSL1, OASL, PLA2G4A, NLRC5, ACACA, ACSL4, ACSL5, CPT1A, IFIT5, SUCNR1, PLPP1
